Paper: PMC3153998
Gene lists read by software from the paper's tables and supplementary files (Rummagene). Names were converted to human gene symbols, whatever the organism studied; row order is not kept.

Column: jbmr0025-1555.nxml--Unnamed_3
Caption: of SNPs associated at p < .001 with both FN and LS BMD. From **Table 4**  Polymorphisms Significantly (p < .001) Associated With Both Lumbar Spine and the Femoral Neck BMDNeighboring genes (60 kb from SNP)CDC42EP3UBE2E3SCG2C3orf24;VHL;FANCD2;IRAK2;C3orf10KCNMB2FAM43ACOX18PLXNA4TCEB1;LY96;TMEM70KHDRBS3FAM13C1LMO1NELL1TTC23;DMNCBLN1;C16orf78IRX5RAB37;C17orf77IER3IP1CADM4;IRGC;C19orf61;PLAUR
Genes (10): CAMKMT RAPGEF4 ITIH5 PTPRD SLC35F1 CD300E ANKRD17 NELL1 LMO1 TTC23

Column: jbmr0025-1555.nxml--Unnamed_4
Genes (13): COX18 NELL1 LMO1 KCNMB2 FAM43A PLXNA4 UBE2E3 SCG2 CDC42EP3 IRX5 KHDRBS3 IER3IP1 FAM13C
